Paper: PMC13657202
Source: Rummagene, which extracts columns of genes from supplementary tables. Genes are given as human symbols even where the study used another organism, and not in the table's order.

Column: v1.xml-Table_1-Gene
Genes (5): MMP13 ACAN IL1B MMP3 GAPDH
